Paper: PMC5101511
Source: Rummagene, which extracts columns of genes from supplementary tables. Genes are given as human symbols even where the study used another organism, and not in the table's order.

Column: srep36531.nxml--Genes
Caption: miR-107 target genes; and finally, there were 22 genes predicted by all four algorithms (**Table 2**)  Computational prediction of miR-107 targetsNF1UPF2CACNA2D1ZBTB10BAZ2AHTR4KIAA1033KIF23TLK1TGFBR3LRP1BC20orf39SH3GL2RNF125WNT3ADLL1RGS4SYT6OGTMTMR4VAMP8CCNE1
Genes (22): BAZ2A, CACNA2D1, CCNE1, DLL1, HTR4, KIF23, LRP1B, MTMR4, NF1, OGT, RGS4, RNF125, SH3GL2, SYNDIG1, SYT6, TGFBR3, TLK1, UPF2, VAMP8, WASHC4, WNT3A, ZBTB10
